Source: Rummagene, which extracts columns of genes from supplementary tables. Genes are given as human symbols even where the study used another organism, and not in the table's order.

Genes (1703): ATF4 ZBTB12 PRKAG2 GLI3 EWSR1 TEFM GJD4 COPS8 RPL7 UBAP2L FBXL19 ETFA TIMM9 NDUFV2 PHYH CACNA1H PSMA1 TRAPPC6A PDE4DIP SDHA PPP1R18 ATP5PF AP4M1 AFG3L2 PIK3R2 YAE1 CERS2 NUTF2 TUFM SNTB1 RPL35 LRWD1 NELFB AP2A1 BPGM GXYLT2 SPTAN1 TUBA4A CLN6 POLD1 GAS1 IFT54 METTL18 AIFM1 DMAC2L PJA2 ALDH16A1 PLXNA3 POLR2K ASPSCR1 LYRM9 NDRG2 ESRRA UXT DHX30 SH3BP1 HADHB CAMK2A MRPS15 MED25 UBE2G1 MAP2K1 CSDE1 ZNF362 CDK5R1 TMEFF2 ELOF1 ARHGEF7 SH2B2 SUFU PLCD3 RPL37A MIER2 KCNH2 OPHN1 CEMIP2 FAM107B ARFGEF3 PARP1 MACROD1 UQCRFS1 GOT2 IDH2 GCC1 EPS8L2 THAP5 MT-ND2 EEF1A2 TSEN54 BTC AAMDC AMT COL11A1 CUL7 HNRNPM PHC3 PEAK1 POPDC3 SMARCA4 SELENOI CYBB MEF2D NYAP1 FILIP1 BMI1 ANKRD40 SLC25A20 NHSL1 MAPK6 FAHD1 NLE1 SNRPF JMJD4 LCMT1 TUBB2A CAVIN1 BRD1 MTURN PLXNA4 TIMM17B RPL34 CPNE1 GAS2L2 BDH2 AHNAK PMPCA MRPL9 GPR155 BDKRB2 CIT DPYSL5 CADM4 PLEC FBXW5 ATP5PO MPP1 GMPR NIPSNAP2 UQCR10 THBS2 NAT14 RNFT1 NISCH PPP1R9B ABCB8 PAX7 TRAPPC6B NCBP1 SIMC1 CHAF1A KANK3 ARMCX2 EFR3A HYCC2 FGD1 MED21 ZCCHC3 CISD1 GTF2F1 FUNDC2 CKB CHCHD2 BRI3 PDLIM5 DCTN6 DLK2 NDUFA3 MTSS2 LTBP3 RAB10 RLIM PIGY ZNF268 WWP1 NUP210 EIF4E MATN2 CASQ1 MLIP FZD2 PTPN14 RGS5 SLC25A11 FBP2 IVNS1ABP FANCM UCK1 ARID4B FABP3 HECTD4 TRIM54 FBXL14 CPE PRRT2 ANXA7 GTF3C5 CHCHD5 LRRC28 ATF5 FBXO46 YWHAE DGAT1 STK39 STK11 PRR5 CROCC GOPC EIF3G PCDH17 TXNIP RNF8 KIF18B TNS1 NDUFB8 RCC1L DACT1 CCDC102A N4BP2L2 FZD6 TM4SF1 APOO CELF2 SNAP91 CECR2 TPI1 CAT CDC37L1 CDC25A TIMM44 DRAM2 ATP5PD UBXN1 UVRAG SPSB2 RBM48 BMAL1 CEP250 GNL3 CCDC134 PPP1R37 GPSM1 CPQ NLGN2 LRRFIP2 CINP TULP3 FECH HEYL YBX1 ARV1 RNF7 CAMK1 GNG7 DVL3 RPLP1 TSC2 RCOR2 NCKAP5L NOP10 PPA2 GNL3L FRAS1 SH3RF3 PHF21A ASCC3 NAB2 FZD8 ZNF583 PRDX3 MRPS33 PTAR1 PIAS1 ARL3 ISLR2 DNAJC21 ANOS1 LRRC24 MRPL21 SMPD1 SRGAP3 PSMG1 DCLK1 THOP1 ZBTB5 DNAJB6 NCAPG2 MBOAT7 COQ8A ARL10 KCNQ4 NDUFA7 POGZ PYROXD1 DNMT1 KBTBD12 WDR81 MYF5 CBY1 ACTN4 ISCA1 WASF2 NOS1 MLST8 GRIK5 FBXO16 BAZ2A RFK CCNG1 TMEM255A MRPL43 COL12A1 PLXNB2 NDUFV3 FAM177A1 SORCS2 VMA21 FGFRL1 IGSF3 C1QBP CDC42 CLIP2 NDUFB9 ZNF687 SFRP1 RAMAC SDHB MAP3K20 ZNF319 DLC1 DCAF15 NUDCD2 JAM3 COXFA4 UBE2O PUM1 TMEM119 S100A1 TMOD4 AGPAT2 PYCR1 SMYD2 TNNT2 TIMM50 PACS1 HAUS5 SLC25A4 ZIC1 LRP11 KCNJ12 TOP3B FAM162A KYAT3 SLC16A12 CD36 LDLRAD4 LTBR WDR6 PARP8 GINS2 PCDHGA8 KRIT1 NTN4 MYOT PITPNM2 DRC8 BEND3 RTN4RL2 KTN1 MTA1 PLXND1 FOXRED2 ARHGAP36 SFRP4 CCND2 ST8SIA2 PTPRF ATAD1 ATRIP POMK SYPL1 NAB1 CLEC3B CHD6 CLIP4 PPP1CC P3H2 SCD5 KLHL33 SDF2 PIK3CB ZNF668 ROR2 LPCAT1 PDP1 GABARAPL1 MTHFD1L STARD13 DLG1 MARK3 AHDC1 FABP5 SREBF2 SLC48A1 MID1 MANEA TMEM9B BIN1 MACROH2A2 PENK MYBL2 TNK2 SHISAL2A CIB1 RIPOR1 MCFD2 TMEM9 ROBO1 APP GSTA4 CASKIN2 GTPBP8 HOXA7 IGF2R SACK1D PDCD10 TOX4 PIGF GON7 PALM HOXC6 NFIA ISCU AFAP1 NDFIP2 PLVAP HSF2 SYNPO2 SLC9A2 CNOT3 SFMBT1 ACTC1 EHMT1 EMC1 PPP3CA TMCC2 ZMYM3 CNOT4 PTOV1 LMNB2 CREB3L1 RPF1 FHL1 COX20 UBE2D1 TTLL4 KLHDC8B RBFOX2 MRPL20 MKI67 PSMA3 VPS37D FHOD1 SFRP2 HMG20B ARMH4 ZDHHC8 NQO1 TAF10 MGARP ERGIC2 CPZ SOD2 AMPD2 ADAMTS14 SNRNP27 GHITM DNAJA2 TYW5 SEMA5B CBFA2T3 ERBB3 MTHFR FGFR1 SLC24A3 TMTC1 TUBB CHCHD3 PRPF40A AURKB DNAJC2 MBIP MRPL16 OXCT1 ADAMTS7 ZNF532 TMEM147 KDM6B CTU2 PEX1 KANSL2 JPT1 AP2S1 COL23A1 PROSER3 OOEP GPCPD1 ATP13A1 ARHGEF11 BCL2L13 CD59 BRD3 EPHB3 NDUFA6 EPB41L1 MT-CO1 KIAA0408 SYF2 MYCN SOX12 TCF7 NUPR2 NRK PPRC1 BCL7A CIC UEVLD MNT PIAS2 NCAM1 CUX2 MOV10 ALDOA HOGA1 ISYNA1 DIPK2B FNDC1 HSPA9 MTSS1 ACYP2 PPP2R3A SLC25A34 PDLIM3 FAM131C ADCY5 SOX9 MAGED4B FUOM GOLGA4 SIK2 ARSL ZC3H18 PYGM MCM2 NOL4L SPINDOC SUCLA2 FH HIF3A SHISAL1 ACP2 ICE1 MINPP1 USP13 TSPAN17 DAGLA HINT3 RRN3 CNBP LLGL2 HSDL2 PPP3CC ZBTB35 CLPX SLITRK5 DNAJC11 SLC35A1 NECTIN1 PSAT1 UBXN2A SRP54 BRSK1 RALGPS2 INSYN1 ACYP1 ZNF503 INTS10 DIMT1 MSRB3 GALNT7 LMO7 TBC1D16 AAR2 TCF7L2 DBNDD2 LIPE HNRNPA0 INKA2 KIF7 PAIP1 ALDH3B1 GAK PRXL2B EXOSC1 EMC6 UQCRC2 ZNF12 TJAP1 FASTKD2 NUDT13 NOL6 CAPN1 SELENON HECTD1 RPS27L LSM5 YBEY MDC1 SMPD4 GRAMD1A ATP5MC1 KIFC3 TGIF2 SDHD TOMM5 ERG STMN1 COX5B TMF1 EMILIN2 LFNG UPF2 GAREM1 XIRP2 PDHB PRADC1 MTCL2 ASIP SLN FAT1 PABIR2 MMADHC EED ATP2A1 SMO STRADB MRPL15 STK35 KIAA1143 GFOD2 LSMEM1 CCNL2 RCE1 COG6 PCGF2 LYPLA1 MRPL48 SCP2 NUDC TAGLN3 LRRFIP1 BEND5 PRRC2A CCPG1 PTK7 KITLG GPM6B TNFSF10 ANKRD2 TRIM11 MYH15 RPS11 DENND4A GTF3C4 PLCD4 SEC61B CEP85 NDUFS6 SLIRP ERH CPSF1 RNASEH2B MRPL34 PRRC2B FBN3 SPATA20 SIPA1 TEAD2 ACAP3 MYC PIN4 PPP4R1 UQCC1 ING1 NOG TCF7L1 PFKFB1 GGA1 CACNA1S HSBP1 MAF1 AKAP11 SMN2 TRDMT1 MYBPC2 HNRNPK RHOQ PAIP2 KCNK3 NIPA2 STK24 TMEM70 NUP35 VIPR2 UQCR11 CNDP2 E2F2 AP2B1 LPCAT3 MAD1L1 TACC3 EFS SSBP4 PTCD3 UNC93A SCG5 MT-CYB ETFRF1 PPP6R2 ZDHHC7 DLD HS3ST3B1 ECI2 KATNB1 FAM110B CDC40 MAEA DAPK2 SCN1B EPHA5 DUT ALG10 PKM FAM199X LIMS2 NCS1 RNGTT FZR1 MBLAC2 TRRAP TSEN34 ETV5 FBRSL1 NDUFB7 ELMOD3 METTL5 MRPS11 ADAM12 TMEM38A DNAJC24 GSS YIF1A CCNF NDUFA1 PIAS4 AGRN MYL4 MRPS14 LPIN2 DBN1 DPM3 ELMO2 NSA2 ATP6V1G1 ATXN7L3 ATF6B TONSL PRKAR1B MICALL2 NDRG1 EBF4 AAK1 RABGGTB FBXL7 UBE2T ABHD18 FAM193A MYH8 GPD1 SHOX2 MSLN SMCO1 EML1 ZNF536 INCENP KAT2A PARK7 PPARD SLC25A32 ARHGAP12 DCTN3 ASPH PLD3 IPO13 VPS37A CKMT2 HS3ST3A1 CAMK2D CAD TAOK2 SMIM5 SPRYD7 NME6 CIAO1 PHKA1 ZNF574 DVL1 NUP214 EYA4 KCNH7 THRSP MBD6 BIRC6 NDUFS5 ABHD17A CAB39 ECH1 RASL10B PIK3C2B TNFRSF1B KLF7 MCRIP2 AFF3 IL17B PLN KDM2A FHDC1 RNF139 CAPN15 TNRC6B PRR14L CAVIN3 NDUFB2 ARHGEF1 MTRF1L MAPK7 CYCS DGCR6L NT5DC2 ZMIZ2 EMC3 PPP2R5A LRP3 COX7B CITED4 TMED7 FAM110A LYPD1 PWWP3A GLIS2 IFNGR1 ZNF8 MIMS2 CHPT1 ZKSCAN5 ARID3A CPSF6 NEB TSPAN9 EIF4G1 TMT1A HMGB3 HNRNPL COL18A1 PHLDA1 DNPEP SEL1L3 CENPT PEG3 CHERP DIDO1 YIPF7 USP40 LACTB DHRS12 TTYH2 MPC2 GPR161 SERINC1 NPNT AP4B1 NOTCH1 TDP1 BRAT1 KCTD5 IRX5 RGMA DCUN1D1 MICALL1 UTP11 MTUS1 SUCLG1 MDH1 ZNF629 UVSSA MYL11 ATP5F1A BTBD10 PPT2 ATP7A ANKRD11 SEMA4C CHPF PHF13 NFU1 PLGRKT CHRNG MTIF3 CFH CDCA8 ZNF414 TAF1C JAK2 DOP1A CDCA4 CDON UQCRB RPL12 SYNPO ADCK5 PRNP BSDC1 IDH3A TBC1D25 CSNK1A1 RRAS2 TMEM38B RPS8 EEA1 EPB41L4B RPL39 ACTA1 IGSF1 RNF168 PAM RBAK RECQL5 NAA20 XYLT1 ZBED4 KCNA3 LGI2 CACNB3 BEGAIN IGF2BP3 CKAP4 PLEKHG2 EBF2 ABCA3 BOD1 SUB1 NDUFA2 STX7 FLNC NNT SEMA3A COX10 CWC15 MAP1S NPTN ZMAT5 YPEL1 HADHA GSTM1 MFAP5 COL2A1 MAGED1 DHX34 GUSB THSD4 MIDEAS TLE3 TRIOBP TRIO CSNK1E NTM ADD3 COQ9 FAR1 ATP1B1 DLK1 NDUFS4 MYOZ1 RAB5IF MVD VPS13C MAP1A NDUFA8 MRPL3 PPTC7 MCCC2 NDUFAF1 GAPDH DIP2A FBXO10 ANKRD23 CCL14 TDP2 MAPKAPK3 SPSB1 NFE2L2 TXN ZNF592 SLX4 PIDD1 COA1 ZDHHC4 CSDC2 MT-CO2 SRFBP1 SSPN IRGQ ATP2A2 SYNGR2 HNRNPD SAP18 VWA5A GRIN2D COX5A ANP32B TMEM233 ACACB MROH1 RNF40 PRKAR2A PPP1R1A LMNA KHSRP GRAMD1B RAD9A MTMR9 CCHCR1 KPNA3 TACC1 PHLDB1 TRIM8 IGHMBP2 CELF1 SAT1 HSF4 RTL5 NDUFA5 NAV1 MLF1 ZFPM2 CUTC DTWD2 PCYT1A PEPD DHRS7B POLR3D NYNRIN ZC3H4 PNKD MYL9 ADAMTS17 AASS MDH2 LSP1 PTMS TMEM242 CDC45 LZTS3 ANO5 LNPK GTSE1 ARPC5L ARHGAP21 NDEL1 HUNK HS6ST2 HLF ZNF777 RASL11B FGD5 CAPZB MBNL1 CHMP4C GTF2E1 SH3PXD2A ACSS2 TLCD4 FRMD4A TMEM65 TRIM7 VAC14 NDUFA13 EPHA3 NCOR2 TNNI2 PKIA GPR146 AFAP1L2 ECE1 POR ZNF521 CHST12 PBXIP1 DAXX INTS13 KANK1 RASA1 BOLA1 NKD1 IARS2 ZNF527 CAPN6 CRIPT LRRC38 OLFML2A HIBCH CORO2B NGFR DGCR2 PRDX6 BRCC3 PTPA PEG10 METAP1 MTMR4 TEAD3 PGP NDUFB3 PPP1CB TBC1D8 SLC22A17 PLEKHG3 MRRF MICAL3 WDR20 CHTF18 CSKMT GGA2 MGAT4A PROCR DLG5 ELN MACF1 ZNF646 TNRC18 PLXNC1 PPP1R12A GPHN CCND1 PARVB VPS37B KIF13A ITGA9 ADGRL1 CYTH3 IDE NECTIN2 ENC1 MSC COX7A1 ZNF74 RAB21 KCNQ1 APRT CTNND1 CWF19L2 IKBKB POSTN NDUFA9 ATP5ME LONRF3 FBRS NRAP ANKRD50 SSC5D SH3GLB1 CBX2 NCOA4 DDAH2 SLC16A2 ACVR2B FAN1 GOLGA2 ZNF609 CAMK2G MDFI RADIL MBD1 THOC7 HMGA1 COL15A1 MXD3 PLAG1 MRPL30 PPP2R5D HPS6 RPS29 RNASEH1 TOM1L2 BCAT1 DCHS1 ATP5MG ATP5PB COL5A2 PNMA8A ETNPPL TMEM184B CDT1 SPECC1 NEURL2 ELOB DPY30 CCDC9 NAV2 SLC12A9 LAMTOR1 MAGEL2 RNF14 SDC3 GPR37 ILF3 FXYD1 NOS3 MRPS22 NNAT IGF2 PHKG2 MASP1 STRN4 ALKBH5 GZF1 RCC2 RSRC2 CARHSP1 NUMA1 IQCE TACC2 ZBTB1 ALDH4A1 NDUFB10 NOTCH2 RDH14 TMEM94 TWIST2 DDR1 PRKACA ARNT2 CAP2 MRPL13 PPP2R5E POLR2L SEMA3G MYO16 PDZD2 XKR5 INTS1 IDH3G ATP5MF PHB1 ATP5IF1 IGFBP2 BTBD1 AKAP12 SPAG7 EDN3 CLSTN1 TCAP CCDC97 WDR7 PATZ1 DLAT DERL2 PPP1R13B GTF2IRD1 RTL1 PPP6R1 SNTA1 NDUFB1 PTPRS SH3BP5 ATP5MK EXOSC9 TPP1 HPS4 DHRS7C SACS MAZ ATP13A2 SUGP1 GRPEL1 HHATL NDUFS1 SETD1B PLPBP BOLA3 SIAH1 FKRP BAHCC1 DUSP7 PLPPR3 CDNF HES6 GYG2 RPS25 ENTREP1 ITGB1 CST6 SCAND1 WDR43 VTA1 CHRNA3 ENTREP3 PFDN1 PICALM SPCS1 CLCN3 OXSM KLC4 MED7 CYC1 CSRP2 TPP2 PERM1 PACC1 TMEM200A TOPBP1 ECHS1 CACNB1 PLXNA2 ERCC5 PTGR2 APOOL GABRE ZCCHC17 PRSS23 DENND4C DELE1 ZNRF3 FMC1 LUZP1 CABIN1 HIVEP1 PCDH7 MRPL4 ANAPC16 RHOT1 DMRT2 ALKBH3 TINAGL1 SRSF11 AMY2B GLI2 FDPS MLYCD MEI1 CLIC5 ARHGAP28 ATXN2L C1S SIRT5 CRAT TSPYL5 COX17 ENO3 MYLK3 LYRM7 CDH15 SAFB KIF5B ELF4 CEP120 EBF3 MINK1 ANXA1 ARHGEF17 NT5C1A IGF2BP1 STRN3 AGPAT1 ETV4 CCDC28A FDX1 APC COX6B1 ISLR SNRNP70 ID4 OGDH LRRC2 TMEM59L NSD2 EPHB4 TMUB2 UTP20 STX16 ELP5 CHST14 UQCRC1 ALDH1A1 MEGF6 ACADSB MYOM1 CHPF2 GPC3 MTM1 CITED1 VGLL3 POLR3A THAP2 PAXIP1 EGLN1 ACTN3 AQP1 BCL9L POLE RASAL2 NOB1 SOX13 MT-ND6 FGGY PLXNA1 PPP2R1A CRLS1 ATP8A1 NDUFS2 PTPN23 SMAD6 HDAC10 PFKP DCTD RPS2 RBIS RPL4 PPP1R3A ACTN2 CLIP1 FEM1A CHCHD10 IL17RD SPRYD4 TIMM23 AGAP3 ATP11A CSRNP2 CACNA2D1 NRBP2 VPS13B SCAF1 PGLS TXNL1 ESR1 CUL9 OPLAH TMEM160 SCARF2 MINAR1 R3HCC1 ACADM FASTKD5 EHHADH MRPS35 UQCRQ NDUFAB1 SLIT2 ZFC3H1 CRABP1 TSHZ2 SCOC ESYT1 NDUFV1 LIG1 TXNRD3 SDHAF4 UBE2E3 RNF44 GSE1 NMD3 ABCD4 CYSTM1 RHOD LARGE1 CXXC5 DUSP26 MCM3 SUSD6 UBE2D4 ACHE FZD10 SLC27A3 TIMM8A RREB1 ATP5F1E CS BLVRB NOTCH3 LIMCH1 MMP11 MFF TLN2 HLX NSUN4 OPA1 FIGNL2 MEX3B FAM169A PFKM ZNF32 TUBGCP6 MGAT5 AFTPH MAP3K7 MEX3A FRMPD1 SEMA4D FAM193B PIEZO1 PHPT1 ST3GAL6 P3H3 PRKAA1 SS18L2 EIF4ENIF1 SDK2 CDCA7 MYL1 GIPC1 MRPL37 CLIP3 BASP1 DBX1 DCAF6 ANKS1A ESPL1 GLP2R TMSB4X KCNK1 GNAI1 SLC4A3 MTX2 SIX5 TMEM14C CGNL1 PCNX3 MRPS25 UBR3 TXLNB NCKAP1 MATN4 FAF1 NDUFC1 MCM5 SEMA6A ARHGAP32 PANK4 TFRC LSM1 PRDM11 NDUFB4 ACACA SMNDC1 CLEC11A MYBPC1 NPAS2 LIAS RAB9B ASNS CCNC UQCRH ST6GALNAC5 CHRD PLOD1 KDM7A RBM33 PGK1 GFM2 ZNF575 IQGAP3 PGGHG PRRC2C PCGF5 CPSF2 PTP4A3 TUBB2B RANBP3 MRTFB NAPEPLD TRIM65 TRAPPC9 HSP90AB1 XBP1 CD300LG ZNF853 NUMBL LRRC14B TMEM132E FGF18 CRAMP1 ZMYM4 PDK3 KDM5B MAMSTR PDIA4 MYBBP1A SAR1B GABARAPL2 KIF1C EPB41L3 OSBPL9 COQ3 EDA ABCB6 VKORC1 TSHZ3 VPS29 NFS1 CHD3 CIRSR ATP1B2 SOX8 MFAP2 GNAS BAG3 BCAS2 RPL3L GTPBP6 SMIM19 GPC6 COPS4 CHST3 CDCA2 SLC2A1 SPAG5 S100A11 ACADVL KCTD12 IFT140 GANAB ZRANB2 AIF1L MYMK METTL21C SNRPG ATPAF1 SPECC1L MAPK3 AIP RFXANK CASP2 C1QTNF2 KRT4 PDK4 MCCC1 VPS37C CNTROB CSPG5 ZNF507 HSPB2 MYL7 SYNJ2BP EPAS1 CLNS1A RAD54L2 HIBADH ATF7 PGAM2 SRRT PCMT1 EMC9 CST3 DKK2 POLDIP2 LSM11 MAPK8IP1 KIAA1755 MAST4 NDUFS3 SYDE1 CCDC93 PDK1 COQ10A GGT1 ADGRA2 FBXO40 SOX11 WASHC1 GRIP2 SKI PIEZO2 EMILIN1 RCCD1 PDHA1 HJURP MFN2 NASP DCTN1 ARAP1 OXA1L HAUS7 MRPS18C
Column: mmc4.xls-Addtional_file4-Unnamed_2
Caption: are produced by purposeful transcription as opposed to transcriptional junk events (Tables S1 and **S4**)  Table S4. Differential expression of circRNA host genes

Paper: PMC8027698
